Paper: PMC4147169 (part 3 of 3)
Source: Rummagene, which extracts columns of genes from supplementary tables. Genes are given as human symbols even where the study used another organism, and not in the table's order.

Column: 12864_2014_6371_MOESM9_ESM.xls-Sheet1-Unnamed_9
Caption: ICPs generally contain weak CpG islands and are prone to regulation by DNA methylation [2**9**]  Additional file 9: List of DMRs. (XLS 2 MB)
Genes (2141): ZMYND12, SYCP1, PLAC8, SEC61G, PPP2R5C, SUFU, EIF4E, FEZ1, NHEJ1, DAAM2, HHAT, LRRC38, OTOA, CST6, DPF3, ZYX, SND1, CDC25C, CFDP1, PCF11, PPFIA2, WDR20, VPS13B, RAMP1, FAM184B, KHDRBS3, HPX, TCF12, STK4, ESRP1, PPP4R4, MCF2, SDCBP, RHBDL3, SPARCL1, RICTOR, VMP1, SAXO4, ST8SIA6, RBP1, PRSS22, FAM135B, BRAP, EYA3, DDX3X, SPATS2, CNNM2, FAM178B, FBXO32, ZBTB24, GNPTAB, CD247, GHRH, MACROD1, STYX, BACE2, CA12, FGF6, AK5, EPYC, POU6F2, FOXO3, TBC1D32, CERS4, PGRMC1, LPL, CASK, OSBPL10, ABLIM2, LRP2BP, SOCS2, HSDL2, LRP8, SHC3, AATF, FAAH, ILRUN, UBA5, PRKACA, MCMDC2, CUX1, CPNE1, KCNQ3, FIG4, CACNA1A, OSER1, ZFHX4, SYNCRIP, KIF26B, GATB, CDH12, RYR1, CENPV, CEMIP, FOXM1, GRID2, USP37, PSMC5, TOMM70, RAB4B, SH3PXD2A, TM9SF3, MTFMT, SRBD1, NR2E1, SGPP2, BRINP3, MAML1, OTUD4, EPB41L3, STOX1, AQP5, KDM5A, KCNT2, CORO1C, SHROOM2, VPS13D, ATP2B4, NBEAL2, PEF1, C5, PVALB, RARA, CPPED1, UBE2QL1, CHRNA2, LGALS12, COPG2, C1orf141, AFAP1, IFT88, SPOPL, MELTF, ABCC10, GARNL3, VNN2, COL4A1, CENPU, ERN1, PPFIBP2, PSAP, MLLT3, SLC25A13, FYB1, CLIC5, PIANP, SFRP5, CHST9, EP300, MCHR1, USP32, SPP1, GOT1, CYP4A11, FHIP1A, MYBPC1, ITIH5, FGF21, FBF1, ESYT2, WNT4, MPST, KRT12, AAK1, QTMAN, CCNI, HEPHL1, TRIB2, ZMIZ2, ATP9A, RESP18, VPS53, CRKL, FBXO16, MEAK7, PDE4B, KLHL3, WTAP, RNF121, KHDC3L, SCN4A, MYO19, WASHC5, EDEM3, TNFRSF21, SUGT1, SRP68, PLPP3, JADE2, GPC4, ZNF385D, OPALIN, EGFL6, FOXN3, CIMAP1C, DCTD, NT5C2, ZBTB35, RBM17, TST, DOCK10, CNNM1, PLA2G7, SORL1, TEX36, DRC3, GRK1, IFT57, CARS2, SEMA3A, SLC35F1, KCNS3, TRAPPC9, TOP3B, FAM53B, MYO1G, PCCA, KATNIP, PRDM14, SLC25A43, ORM2, PGA5, EPHB2, RAB1A, ATXN1, DNAH8, KLHL21, RNF144B, ASS1, VDAC1, STOML1, SPAG7, SLC25A37, CLEC1B, PPP1R12A, MCC, MFAP1, CRIM1, MAP3K19, RETNLB, SLC44A1, VWA3A, ACP2, AFF2, EZH1, NUMB, CFAP251, BOLA3, ATP1A2, KLHL11, REEP5, RHOBTB1, MED8, CCKBR, MYH1, PLEKHA5, HDAC1, SLC16A12, EIF3L, RPN2, SERPINB1, UXS1, BPIFB4, LIN52, FAH, CTR9, TMEM232, WFDC13, GCN1, SORCS3, TRPM3, N4BP2L1, VMA21, SMARCD2, ATR, STAB1, ST14, UBE2K, MSRB3, SYNE1, VASH2, INPP5A, PCNX2, GRXCR1, R3HDM4, FUT8, ZBTB2, SQOR, TSNAXIP1, GIT2, SETBP1, FUS, NDUFA5, ANKRD13B, ZNF395, SPTAN1, DNAH10, AKAP13, ABCC8, TCF7L2, NDUFB9, DYNLT1, PGD, UBE2G1, OXCT1, SOS1, ARHGEF9, CEP295, NBPF6, ASB4, HOMER2, ACTR6, PDIA6, GBF1, NENF, GREB1, NIBAN3, RPS27, PARD3, MS4A8, PLEKHG3, OR51E1, WDR59, PPARA, NLRP9, UBL3, GAPDH, EPS15, KIAA1614, MSH2, PTPRK, CLASP2, AGFG2, CCDC62, ABHD4, TRIM36, ATP2A1, KIAA1755, SMPD2, OTC, ZNF791, PTX4, DR1, DENND1B, POLD1, EIF4A1, PPP1R15B, THRAP3, ASRGL1, EPHA2, THRB, SPTLC1, CD99L2, WNT10B, SDCCAG8, FAM185A, NEB, STOX2, VRK1, NIBAN1, TOMM20, ADSL, USP31, DHODH, L3MBTL3, DUOX2, ZNF292, PRP4K, PLXNC1, ZMYM4, PTPN14, DMXL2, SHOC1, EPB41L2, GADL1, CDC42, ODAD4, VEGFB, C1orf21, RFTN1, BMPER, CYB561A3, DCUN1D4, COL27A1, MAGI2, TUT1, MERTK, SOS2, ENG, FBN2, PTPN9, TRPM8, TG, ANO2, ASB11, TRHDE, CHD7, IQGAP3, GNL3L, MKNK2, ASB2, ZCCHC14, GOSR1, DHX30, PELP1, USF2, SMAD6, DOCK4, PDLIM1, TNRC6B, TGFBR3, CCNK, SCMH1, JPH3, TMUB2, RGS11, TRPC3, ZFP64, PPP1R12B, WDR45, IGF1R, RBMS2, PSD2, FOXP4, TBC1D1, MROH6, TPM2, BCAS1, OCIAD2, CADM1, STIL, TEX2, ANTXR1, FTO, ARHGAP10, XRCC6, NDUFS5, TOMM40, GOT2, COL4A2, CDC23, SLC37A1, TMEM131, LTA4H, GDI2, MTM1, PGAP3, PHGR1, SOBP, PARVB, TMEM163, ELMOD3, NUP85, PACSIN2, ALDOC, FRMPD1, MREG, SLC20A2, LRCH1, PERM1, CS, APH1B, SORCS2, NDUFS1, MACO1, SH3GL2, CAP2, RPS13, SLC39A8, EFNB2, APOE, CCN4, SLIT3, TSEN15, BRAF, ADAP2, KIF16B, GNPDA1, HAND2, CACNG3, PDE8B, GPR155, AIDA, AIG1, WDR97, PTPDC1, PTN, FAF2, PDC, CBY2, MARK1, LCT, COPS3, ACVRL1, DNAJB11, SSH2, TMEM132C, EFCAB6, MLLT10, LPAR3, TRAF3IP3, ANKRD37, SDF4, KCNH3, NDUFV2, HTR2A, RENBP, CAMK1, SLC18A1, EPB41L4A, PSMC1, RPS6KC1, HEATR5B, SMAD1, ALDH7A1, MYOT, FBXO28, BRD10, RHOQ, RHEB, MTR, HNRNPM, VAPB, PLXNA4, PSIP1, CDC42BPA, CA6, CD5L, INTS4, IHO1, NEK1, ATRX, E4F1, RALGPS1, LYN, PLEKHA1, VIPR2, AP1B1, C10orf90, MEMO1, USP9X, OSCAR, NSUN4, TMPRSS2, PLEKHS1, RAB2A, PPM1J, HOXA5, SLC25A26, MAPT, TRIO, CCDC12, ARID4A, SGMS2, SPIRE2, CC2D2A, TMEM134, CCDC85A, PRDM2, CIT, P2RX5, OR52A5, CLIC2, CHD1, RABEP1, ESCO2, SLC3A1, FBXO7, NCF1, SLC6A6, GARIN1B, NRDE2, GALNT12, OR10A3, PUS7, KCNMA1, MAPRE2, DGKH, GPRC5B, AGO2, MBD5, CIMIP5, CABIN1, RND1, CEP128, DGKI, CCN6, GRN, CHPT1, GFAP, COL13A1, CYP7B1, SEC31A, DYRK2, CORO6, FBXO42, TIAM1, VPS26C, THAP3, PHKB, PITPNM2, ZDHHC17, SLC27A1, STRA6, CARS1, ARNT, DNAJC22, TGFBR1, TPRG1, TLL2, LRRC7, SETDB2, CAMK1D, ADARB1, RPL5, TNRC18, YIPF7, SPRTN, MED17, COG5, ARHGAP25, ITGA8, APMAP, NTNG1, NEDD4L, AFF3, SCNM1, CCDC3, CPA6, LNPK, ZXDC, RRM1, CZIB, TPCN1, IL21R, FOXN2, GOLPH3, STARD3, FAM169A, CCDC160, HPCAL4, IFT43, VCAN, TRPV1, SDK1, PIK3C2B, PDE4DIP, DNAJC15, CKMT2, POLK, SYNE3, PPP2R2C, PUM2, CDC42SE2, AAMDC, TP53INP1, ATP6V1C2, TTN, NEBL, CAT, CYRIA, NCOR2, SLC16A10, EIF4G3, IQCK, FBLN5, ITGA3, DST, PYROXD2, POT1, TRPC4, SIRT5, NFATC2, CHAF1B, CACNA1E, SCN8A, GALNT16, TRAPPC11, CCNT1, XKR7, CACNB3, CRYBB3, FYN, UNC45B, BCAP31, CAB39, WNT7A, SYPL1, SYT6, PACS1, IFT122, BOLL, COX10, RBM33, CRACR2A, DNAJC7, SLC22A16, COQ7, ATRIP, BICRAL, TTC7B, TTLL11, AFAP1L2, PRKG2, USP8, NRAP, EVI5, GRIA3, NR4A3, ARHGEF17, LRIG2, PPIL6, SHISAL1, CDK8, MATCAP2, TMCC3, SAP30BP, SHFL, GRIP1, MYO18B, CTNNA1, RNFT1, MOGAT2, MTURN, RNF26, PRKCE, CEP68, F13A1, MED13, USP36, DDI2, SPAG17, DERL1, TEC, NEK6, CYTH4, GIPC2, FKBP11, RGS18, BLCAP, PER2, LSR, CSNK2A1, METTL14, BANF2, EVL, TIAM2, SCYL2, KYAT3, TSC22D1, WDR91, PACC1, NTSR2, SRPK1, USP28, AKAP8L, LHX8, SC5D, EXOC6, ZNF831, ANO4, FBXO3, SEC14L5, MACROH2A1, GINS2, LATS1, H2AP, USP54, FNTB, EIF3D, PKD2, TMLHE, PBX3, FANCC, HIKESHI, CDC42BPB, RGS16, ACTMAP, ACACA, PRKAG2, MYL10, TRAF6, CCDC6, CCDC138, NCALD, RIMBP2, SMUG1, GTF2I, DNAI3, HABP4, VSIG10, SLC9A5, PAFAH1B1, RAB19, MEGF10, SHANK1, RAB3GAP1, LARGE1, CCPG1, ABHD6, RANBP9, APOL6, LIN54, RPA1, TMEM242, ATP6V0A4, ABAT, LRP1B, KCNK1, KHDRBS2, HIPK3, TMEM176B, DCLK2, AFG3L2, NINL, NSF, BCL2L1, TMOD3, ARID3A, BIN2, SLC71A1, ABRA, ATL3, ARHGAP39, NEDD4, SLC5A4, JARID2, APPBP2, PEX14, SLC22A4, KLHDC7B, COL4A6, OR51Q1, DAB1, KTN1, ZNF608, STARD13, SLC22A3, CPED1, SLC60A2, NCF2, NLRP2, FSIP1, ZNF674, MAP2K5, SLC22A14, SRCIN1, E2F7, SEC11C, RPL4, DDX23, GK, NR3C1, APLP1, HSF1, ZNF644, DLG1, ST6GALNAC2, RNF130, GALNT1, THADA, LRRK2, RAPGEFL1, PRDM1, IGFBP3, CDH17, UBR2, FOXN1, POU2F1, FCHSD2, TBL1XR1, BMP6, MTPN, SMYD1, LYPLAL1, RBL1, GYS1, USP50, REEP1, RUFY1, RADIL, LARP1B, MPP3, TBC1D22A, DRAXIN, ELAPOR2, MED10, MEF2C, ME1, CARHSP1, BEST2, SYNJ1, SLC4A7, SGSM1, IL16, SPMIP3, HIVEP1, IRAK2, ELF1, BCKDHB, CATSPERD, SP2, TMCC1, HACD4, PPP1R14C, ZC3H12D, MYLK4, MYH4, CREB5, RB1, PGGT1B, TOM1L1, HARS1, SPAG1, UQCRH, NFAT5, MTMR3, HRC, COL22A1, KLHL12, TOGARAM2, TMEM127, ITM2B, ERP44, PDLIM5, UBP1, FNBP1, BCL2L13, FRS2, API5, ATXN2, ZC3H4, MAMLD1, ADAMTS16, KCNH2, TSPAN9, STX2, HS2ST1, ACVR1B, MEIS1, PPM1D, ATXN10, DCUN1D1, ANKRD27, WWC3, MATN3, RGS12, L2HGDH, SLC27A2, PRDX1, GJD3, ANKRD46, TIMP2, PRKN, DTNBP1, TMEM44, TRIOBP, SF3B1, DIP2C, SERPIND1, FGFR1, NR6A1, SEL1L, ZBTB44, UBE2J2, LIPG, ASTL, MRPL27, ARAP2, GALNT17, DMKN, TNN, CADPS2, PTPN4, SERPINF1, NT5DC1, CD58, RFX4, KLHL41, CTNNB1, WIPF3, SLU7, LDHC, NCAPH, GMDS, FER, ABCA5, PFKFB4, DCC, MCU, STAG2, ZPBP, MROH8, MPG, WASHC4, TMOD4, LAMB3, XRCC5, LMBRD2, PKN2, NNAT, PPP1R3C, CLEC1A, NLK, CDK5RAP3, ADARB2, FOXP2, NARS2, LYAR, METAP1, C1orf94, NFIX, WNK1, SULF1, NFATC2IP, TBX10, GRIK2, PAM, MITF, PRPS2, SLC29A4, SEC63, LIFR, ABITRAM, HECTD1, LMBR1, METTL24, KATNAL1, CORO2B, LEO1, LAMC2, TBXT, ACOX1, FAM168A, SNCAIP, PMPCB, DYSF, GK5, SPMIP8, CLSTN2, SLC16A1, WBP2NL, NUAK1, DNMBP, SEC23B, SPOCK3, JMJD8, OSBPL3, COL12A1, ARSG, PDP1, HNF4A, QKI, PRKAG3, WDR7, KCNN1, KIAA0232, ABCF2, ILKAP, GRHL2, CHCHD3, CRLF3, SMN1, RPL19, HSD11B1, CD109, OCRL, EBPL, EFTUD2, TTC31, DAGLA, CHKA, WWP1, RASGRF2, DRC2, GNRH2, DENND6A, MEF2A, ITPKC, ATP5F1A, ATP6V1C1, TET3, FAM47A, SQSTM1, ARID1B, OSMR, SGCG, GLI2, GDF3, RUNX2, ANAPC5, LSM14A, MAST2, ACVR1, GLP2R, KDM4C, EXOC4, ME3, ABTB3, PGM2L1, CCDC88C, ABCA1, NEXN, HIBADH, GRAP2, ABCA6, MAP2K6, TMC3, RGS22, PDE4D, PFKFB2, FAIM2, CCAR1, GNA12, ABR, CMPK1, EIF3B, KRT82, PSMD11, OR5M3, TTLL12, SETX, BSN, ETV4, FAM20A, CYTH1, SCD5, EGFLAM, PLA2G2C, PKM, RASGRP2, CIBAR2, VWCE, TAOK3, ST3GAL4, OXSR1, PYGL, GAN, SPOCD1, RAE1, BNC2, POM121, ARL2BP, NR1H4, AEBP1, IFRD1, RABGGTA, ANKMY1, PKIA, KDM3B, ASPDH, VANGL1, TNFRSF19, ANAPC1, ZNF646, MSX1, PSMA3, FARP2, LSMEM1, PDGFA, SP3, PDSS1, SERPINA3, STAB2, CCDC30, PROM1, TUBE1, ATPAF1, CNOT2, SBNO1, CDKL4, VAV3, MICALL2, SUSD1, C9orf57, SGMS1, ALOX5AP, B4GALT5, EVA1A, EEF1D, BCL2L11, AOAH, PTPN18, CASQ2, SORD, SLC25A25, DPYS, ARMH1, GALNT2, ZCCHC8, LRRC39, GLYR1, ANKRD33B, ECHDC3, SMARCD3, ARHGAP22, FOXK1, MOCS1, LURAP1, NFE2, RNF14, SEC61A2, ANKUB1, RILP, GRB10, CAMTA2, GPR180, CLDN7, MEGF6, CCNYL1, IGDCC3, PRRC2A, SPTLC2, RAB10, KNTC1, PER1, SH3GL1, ARHGAP26, IL12RB2, ROR2, MLXIP, CT55, PDCD4, DBNDD2, GRAMD1C, ELAC1, ZNF81, RGS10, VASH1, FAM227B, TLN1, PDK3, PAX2, SERGEF, STXBP1, RBM34, TECPR2, HMOX2, TPK1, NECTIN2, RANBP2, SLC6A19, NCMAP, KRT40, DRC8, REPS2, CA9, KCNN2, EGLN3, KIFAP3, COPB2, PDE1C, PI4KA, CERCAM, MSI2, PARVG, MYO6, BOD1, DPYSL3, TTC32, RNF157, FAM180A, PNPO, TRAF3IP2, MINDY1, CLIP4, GRB2, RAPGEF1, CNOT9, CHD6, YWHAG, LAMP2, RIMKLB, ARHGEF7, EMC2, ZNF235, FNIP2, ANGPTL1, LCP1, PAN3, ARHGAP4, FAM114A1, CD68, SF3B2, BRSK1, SLC22A1, FBXO31, AFF4, NDUFA10, NPTXR, AMZ1, MAP4, TTC3, DCAF1, SYNE2, EMILIN2, SNAPC3, ANGPTL2, CNTN5, PCYT1B, MGRN1, MAP2K7, PMVK, AURKA, GTF2B, CD6, THRA, TNC, SETD5, GRK2, BLTP1, LDHA, TMEM98, PARK7, VSTM4, GPI, MACROH2A2, PDS5B, OCLN, PIK3C2G, RELN, CINP, ARHGEF18, ASH1L, BPIFC, IFFO1, KAT7, GOLM2, MTA3, TMED7, POLR3E, ACVR2B, SLC36A4, JPH1, PGM2, CLIP1, MAP3K8, BCR, MYO18A, STK3, ZC2HC1A, MYL12B, AEBP2, LOXHD1, DNAJB5, GEN1, SIX2, TMEM201, SAR1B, STS, ITGB5, CPEB3, TMC7, FAF1, CSDE1, TSPOAP1, ZNHIT6, MYO10, TRMT11, SLC14A2, ATP10D, ARID1A, NT5C1A, SLC9A9, SEPHS1, MME, TMEM176A, CIAO3, DSP, PKD1, ATP8A1, CSRP2, ADAM32, FARS2, SMAD2, EIF2AK3, CNRIP1, MAP1B, MCOLN2, CCDC158, PAX5, ATP1B4, HSPA13, ASIC2, BYSL, YWHAB, MGMT, NMT1, HEMGN, UBE2W, PIK3R5, APLP2, PIGY, UCP3, FLT3LG, PRDM15, PNPLA8, RNF220, HMBOX1, RASGRP3, TUFM, RGS8, PRR18, WDR35, NTMT2, ASAP2, USP15, MUC7, PPP1R2, GPA33, PPAT, ZFAT, LHCGR, PCID2, PIK3C3, TBC1D8, FHIP2A, SEC14L1, GATA6, MAN2B1, MAST4, MID1, TMOD1, AQP2, MAP3K3, DYRK1A, DDB1, GALNT11, GABBR2, SIM1, SVOP, KANSL1, SECISBP2L, PHEX, TNFAIP2, AMOTL1, CPNE5, NHS, ERC1, FAM186B, ECHDC2, IFT56, PRDM10, DTX3L, SMG6, KCNC1, CA8, VSIR, CDS1, WDR41, ABCG2, NTF3, CDK6, PCLO, CDKAL1, FGF8, AGAP1, FAM3B, IL17RC, KLHL29, NTN1, EEA1, FER1L6, MYO5C, TRIM3, NCOA1, DYNC2H1, AKT3, ANKDD1B, TTC19, RYR3, DDAH1, CTNNAL1, TRAPPC3, UBAC2, MORC4, XYLT2, ANKRD13C, MAPKAPK2, KBTBD3, PXDN, PAFAH1B2, ATP13A1, MRM1, KIAA1958, MICAL2, STMN2, CD8B, SERPINA1, TMEM108, FRAS1, KDM5C, TMEM255B, PCSK6, LPIN1, MTOR, RIC8B, MCM2, IZUMO1R, PSMA6, HTT, ATP11C, ARNT2, NOL10, SLC38A6, NUB1, NUP188, MYO1D, FKBP5, MYH9, TMEM132B, ARL4C, TCF4, RO60, SEPTIN4, CAPN5, EFCAB11, HAUS1, BIRC6, WAPL, LRRC36, POLR2F, HTRA1, STAT1, C8orf48, FABP2, PLCB4, FAM78B, CASQ1, GFRA1, AFF1, ORAI1, TUT4, LRRC59, SFT2D1, TP53TG5, COL19A1, CCDC93, LMOD1, IL1R1, KDM5B, TRAPPC3L, KIAA1549, ADAM12, KLHL8, SMYD4, MSRA, PRKAR1B, CR1, CSPP1, HK2, PIP5K1C, KYAT1, GMCL1, PADI1, TTLL6, PLEKHH2, RETSAT, FAXC, ZNF384, FBXO38, DMBX1, BTBD16, POPDC1, ACSL3, UNC13A, FANK1, MCOLN1, SLC5A7, SORBS2, FKBP10, ZZZ3, IGSF3, GTF3C6, DDOST, VCPIP1, FAM20B, YOD1, GALNTL6, DECR2, MYOZ1, TSNAX, TGFBI, SPRED2, STRBP, MMAB, NFIC, RAD9B, PSPC1, EXOC7, BCAR3, B3GLCT, PCIF1, DENND2A, POLR3B, STON2, HAUS2, AP3B1, CPNE3, NTRK3, TFEB, SRPX, XYLT1, ARF3, TTLL5, CCDC125, MAP3K12, KCNB1, FBXL18, DNAJC6, DUSP29, SLC39A1, OTOG, LMX1A, TSPAN2, LMTK2, GPR143, WBP1, BCAT2, ATP6V1H, TMEM236, ELK1, ERICH3, TTC27, MYO16, TMEM41B, NFATC4, RAB39B, BCAS3, ZNF827, GPC3, PLEKHB1, SEMA6D, ITPR3, RNF4, RNF144A, NDUFB1, SUSD4, EVX1, ASXL2, ESPNL, UBE2D2, SYN3, TUBB2A, GRIN2B, UBE3B, SLC1A7, BPGM, YBX2, MYBL1, LCK, CAPN9, PINK1, FBP2, NPHP1, MED1, ATP1B1, LHPP, KMT5B, MECP2, ATG7, EML4, CD3G, HERC2, NABP2, GLUL, ARID4B, LRRC28, RAB11FIP4, MAK, CNIH3, PTGIS, MPP7, RAB3GAP2, FRY, DEPTOR, METTL16, MAN1C1, MYLK, WSB1, GCC1, SUCLG1, GIMAP2, DYNC1H1, KCND3, HTR5A, ABRAXAS1, ATXN7L1, TMEM140, RNF139, TMEM63A, CCDC28A, DAB2IP, SPTSSA, NCF4, SNX30, RLF, PTPN1, RC3H2, PBX1, PPP3R1, KLHL24, GTF2H1, ANKRD33, GPATCH2, PIR, BAX, PPTC7, PEBP1, PPP3CC, ARHGAP6, NAGA, SCARB2, DYNC2I2, DPP8, PCYT1A, SYT1, USP6NL, FSD1L, MTRES1, PRSS23, USP7, OTUD7B, EBF3, IL4R, RGS21, MICU1, PHF11, RGL1, NWD2, NUP50, FAT2, SPATA46, NCBP1, DRC11, CACNA2D2, ZNF462, EHD1, WDR36, ARMC9, SMARCAD1, MACF1, ABLIM1, SMTNL2, RSF1, PGCKA1, CRY2, TCP11L2, RGS3, OGDH, MTSS1, PRKCA, LUC7L2, MRPL36, MVB12B, CACNA1C, TTC21A, KIF4A, ASTN2, CD59, CYLD, SLC6A12, POU6F1, CCDC13, TXNDC12, NFX1, TTC39A, ZDHHC14, MND1, MMRN1, PSMB6, TMEM106C, PTOV1, CHRNA5, GRHL3, RTN4IP1, ADCY2, RNF138, CTPS2, BZW1, SDK2, LAMC1, DAPK2, ACO2, ZNF582, ANK3, SUCLG2, NEK3, CYSTM1, GFM2, PAH, ZMIZ1, CWH43, MSANTD2, CRYM, KRABD3, DCT, CD9, CREBBP, ASB5, BAAT, ZMYM5, CPT2, MORF4L1, SCNN1G, TRIM14, KIRREL2, BRAT1, DPP6, SLC39A14, GALNT8, PARN, ESCO1, NEURL1, THOC3, CAMK4, TRAM2, NSUN5, GON4L, TXK, STAMBPL1, TENM4, CHD2, CSMD2, CEP120, SPDEF, ANXA13, SLC8A3, C7, DDX55, ARFGEF2, PRR5L, RCAN1, TATDN1, LRRC63, LONP2, NELL2, KISS1R, RAB27A, ANKFY1, XPO5, WASF2, ZMYND11, PRRX2, KIF3B, SMG9, CCDC91, ACOXL, SLCO2B1, TTC17, SNX31, MYOM2, PHF6, POLD3, SELENON, CYREN, KATNA1, VWC2, ZFAND2A, NFYC, SMYD2, CAMK2D, TSHZ2, RNF149, KCTD2, BTRC, C6orf52, MRNIP, LRSAM1, NSUN6, RAET1E, CAPN3, UBE4B, ASAP1, GNA13, MAN1A1, FLNC, ARB2A, TLN2, FNBP1L, ALOX5, MAP7D2, TMEM138, UBALD1, AGPAT4, OTUD5, TRIM33, GFPT1, XPO7, ALDH9A1, VPS33A, CCL5, ZNF516, APOA1, SULT4A1, PIGA, GAS2L3, SKAP1, SNAP23, SLC12A2, ISOC1, AXL, CD44, SRCAP, SPCS2, C11orf42, DEGS2, FASTKD3, ACACB, FGGY, SSU72, P4HA1, LEMD2, SIL1, COMMD7, NR5A2, BMP7, SAE1, MOB3B, ZMAT4, EPC2, PGM3, TMEM120B, LRRIQ1, DLEU7, UBE2L3, PLA2G15, LIMCH1, DCLRE1B, DTX2, CACNA1I, APAF1, KCTD3, SMARCA5, ATP9B, VWF, VPS41, TCERG1, STIM1, CIBAR1, EDC3, SETD3, GSK3B, TTF2, HMX1, EDRF1, ATP6V1A, JAKMIP1, DNAI1, ZNF618, NOSIP, PPP1R1A, CAPRIN1, VPS13A, CEP112, USP12, DUSP2, CACNA1D, PRPF40B, PRPSAP1, SLC26A6, HPRT1, FGF5, SLC35A3, EVPL, DLK1, CA13, MPZL1, SLC7A8, SPAG5, KCNQ5, PCMT1, ACSS3, ZDHHC9, TMEM255A, RBM19, BPTF, OTX1, SLC22A23, C11orf65, CPB2, RAB30, TNS3, LARP4B, TRIM26, TMEM213, ARHGEF10L, USP30, COG2, PSTPIP2, CENPI, CALCOCO2, CDH13, NOP2, AHCYL2, USH2A, TRIM2, MBTPS1, HPGD, ZNF106, UBE2H, OAZ2, DLD, LRP5, EIF2B1, FGF9, BCAN, CYP7A1, IQSEC3, ZRANB1, SAFB, ADGRL4, UBE3C, MNAT1, PRKCH, GRAMD2A, KIAA1549L, CEBPG, PPHLN1, GLS2, CIITA, CABLES1, DOP1B, SYT9, GATAD2B, IPO9, AOPEP, AK7, E2F3, FNIP1, SCN5A, SS18L2, SLC39A9, USH1C, PLAAT3, SYTL5, NUCB1, PCMTD1, SNTB1, VSTM2A, OTOP1, NEURL4, SAMD8, MYLIP, ATP13A2, NIPAL1, SEC22C, IL20RA, SLC47A2, EEPD1, TNFAIP8, FBXL20, TM9SF4, HAAO, GSDMC, ZMYND8, OLFM2, ZC3H12C, VCL, NRAS, MMD2, ERCC6L2, SZT2, FIP1L1, AMH, SORBS1, DOCK8, MCM9, PIGL, GALNT10, STARD10, ABTB2, DEPDC5, SGK3, PIK3R2, AVP, PRTG, TJP2, PTPRA, DPM2, A2M, RNF11, UTP20, SPRYD7, HECW1, DOCK5, NRSN2, BRD2, MYOM1, ATG16L2, KITLG, COBL, SMARCD1, PTPA, DLG2, ATP1A1, TBL1Y, DIAPH1, GPATCH8, ARL10, SLC9A1, DRGX, GRK5, ZC3HC1, RPS6KA5, HABP2, KY, NUDCD3, IGLL1, TRIM21, SLC22A15, SHPRH, AP3M2, SCRN1, OXA1L, ODF1, MED27, ERBB4, PITX2, TMEM131L, PLD5, CPD, NSUN2, ANGPTL6, HDHD2, SEMA6C, NCBP3, UBXN4, BCL7B, ATXN7L2, PRKAA2, COPS4, UROS, IL17RD, ST13, MN1, ODAD2, DPP4, PHYHD1, POGZ, SMC6
